Paper: PMC12310529
Source: Rummagene, which extracts columns of genes from supplementary tables. Genes are given as human symbols even where the study used another organism, and not in the table's order.

Column: 41375_2025_Article_2549.nxml-Table_3-Gene; 41375_2025_2549_MOESM1_ESM.docx-4-Gene
Genes (19): ALDH1A3, CA10, CDH8, CFP, CLTC, CNTLN, CYP27C1, DOK5, DUSP22, EML6, FARSA, GPR50, LMAN2L, MAPRE3, MIDN, MKRN1, RBMXL2, S1PR2, TP53

Column: 41375_2025_Article_2549.nxml-Table_4-Affected_gene
Genes (17): ATM, BCAR1, BLM, CREBBP, DIS3, DOCK5, FAF1, FAS, JAK3, KLHDC8B, MSC, NOTCH2, PAX5, PRDM1, SOCS1, STAT2, TNFAIP3

Column: 41375_2025_Article_2549.nxml-Table_5-Affected_gene; 41375_2025_2549_MOESM1_ESM.docx-5-affected_gene
Genes (24): ARID1A, ATM, BRCA1, BRCA2, BTK, CD27, CREBBP, DUSP22, EP300, FANCA, GATA2, IBTK, JAK3, MCL1, MTOR, MYC, NFKB1, NOD2, NOTCH2, PTPN13, S1PR2, SETD2, TET2, TRAF3IP2

Column: 41375_2025_2549_MOESM1_ESM.docx-2-case_1; 41375_2025_2549_MOESM1_ESM.docx-2-antigen
Genes (6): CCND1, CD5, FCER2, FUT4, PAX5, TNFRSF8

Column: 41375_2025_2549_MOESM2_ESM.xlsx-1_cHL-Hugo_Symbol
Genes (51): ADGRA3, BTBD8, C18orf54, C6orf132, CHST7, CLEC4F, CSMD3, CYP26B1, DACT2, DHX29, DHX33, ECT2L, EPS8L2, ERO1B, FAF1, GATAD1, GPR37, HBQ1, IL32, KANK1, KATNIP, KCNK4, KL, LYST, MAB21L1, MCEE, NLRC3, NLRP5, PAK4, PGRMC2, PIK3CG, PLXNA3, PRKCSH, RFXAP, RPS6KA3, RRAGB, SESN1, SLC1A7, SLC7A5, SOCS1, SPTBN2, SYCP2, TEKT3, TENT5B, TOP1, TRIM25, TRPT1, TTC9, VWA5A, WNT2B, ZNF713

Column: 41375_2025_2549_MOESM2_ESM.xlsx-1_CLL-Hugo_Symbol
Genes (64): ABHD11, AQR, ARAP3, BEST2, C1QTNF2, C8A, CACTIN, CDH5, CEP43, CLEC11A, CNDP1, CNTN6, CYP2W1, DCAF16, DCAF5, DCN, DCP1B, DNAJC10, EFTUD2, ERCC2, FHIP1A, FOXA1, GAB2, GHSR, GPR12, GREB1, HDAC8, IMP4, KCNA1, KIF16B, KIF21A, KLHL9, LATS2, LRRC38, LRRC71, MARK1, NID2, NLRX1, PDE2A, PHTF1, PIP5K1B, PLCH1, PRAMEF15, RBBP8NL, RBMX, RNF126, SEM1, SORL1, STRA8, TAS1R2, TBC1D23, TENM1, THSD4, TOB2, TOMM7, TRO, UBXN8, UMODL1, WDR97, WNT5B, XIRP1, ZFYVE27, ZNF365, ZNF518B

Column: 41375_2025_2549_MOESM2_ESM.xlsx-2_cHL-Hugo_Symbol
Genes (10): ADARB1, CDON, DNAAF3, EOMES, MED1, NAALADL2, PCDH12, SLC16A14, TNIP1, ZNF700

Column: 41375_2025_2549_MOESM2_ESM.xlsx-2_SMZL-Hugo_Symbol
Genes (14): ACTR6, ANKDD1A, C4orf50, ESPN, FAS, HCN4, KCTD7, KIAA1755, MCAM, NOTCH2, RIMS1, UMOD, USH2A, USP34

Column: 41375_2025_2549_MOESM2_ESM.xlsx-3_cHL-Hugo_Symbol
Genes (16): ACTRT2, ANKHD1-EIF4EBP3, CFAP74, CHRNA4, EEF2K, MACF1, MORC4, NCOR2, PIK3C3, POC1B-GALNT4, RASGRP4, SDK1, SLC13A3, TEF, TNPO2, UNC80

Column: 41375_2025_2549_MOESM2_ESM.xlsx-3_MCL-Hugo_Symbol
Genes (27): ABCA6, ACACB, ACBD3, ANKRD13B, BCAR1, CEACAM18, DBNDD1, IGSF6, IPO4, KRT7, MAP3K10, NEK9, NLRP3, OSBPL5, P2RX6, PLIN4, PLXNA3, PPM1G, SAXO1, SHOC1, SLC4A1AP, SSTR5, TIE1, TLE2, UBE2Z, WASF3, WNT5A

Column: 41375_2025_2549_MOESM2_ESM.xlsx-4_cHL-Hugo_Symbol
Genes (359): ABLIM1, ACAN, ACP4, ADAD2, ADGRB3, ADGRV1, ADNP2, AFF3, AGL, AIFM3, AK1, ALDH1L1, AMBN, AMOTL2, ANKRD13D, ANKRD31, ANKRD34A, ANO8, AP1G2, AQP4, ARFGEF3, ARHGEF1, ASTN2, ASXL3, ATG5, B4GALNT4, B4GALT4, BAIAP3, BCL9, BECN1, BEST3, BFSP1, BTN3A1, C1orf174, C1orf53, C6orf118, CAPG, CCDC110, CCDC136, CCDC78, CCND2, CELSR2, CFAP126, CFAP251, CFLAR, CGNL1, CHD1L, CHMP3, CHRNA4, CIC, CIRBP, CLEC17A, CMA1, CNNM4, CNPPD1, CNST, COL28A1, COL4A4, COL5A2, CPTP, CRB1, CRELD1, CRLF1, CRNN, CSF2RB, CSPG5, CUX2, CYP2F1, DACH2, DCAF16, DCDC2, DCLRE1B, DDX28, DENND6B, DGLUCY, DMAC2, DMD, DMTF1, DNAJC1, DNHD1, DPY19L3, DRC5, DUSP2, DYNC1H1, DYRK3, EFNA5, EIF4H, ELF3, ELMO2, EMC9, EPB42, EPHA8, ERO1A, ERRFI1, ESYT1, EZHIP, FAAP20, FAM149A, FAM163B, FAM222B, FBLN5, FBN2, FGD2, FGD5, FGFR1, FHDC1, FLII, FLRT2, FOXD1, FOXO3, FREM3, FSCN3, FSD1, FTSJ1, FUZ, G2E3, GABRA6, GALK2, GALNT1, GATA6, GDF6, GLDN, GLS2, GLYATL2, GNAS, GOLIM4, GPC6, GRID2IP, GRIN3B, GRIPAP1, GRK6, GTF2E2, GUCA1B, H1-4, H1-7, HAS1, HDAC5, HECW2, HFM1, HGF, HIVEP1, HNRNPUL1, IDO1, IER5, IFT122, IGF1R, IGFL4, IGSF1, INPP5K, INSYN2A, IPO13, IRGQ, ISL2, ITGA10, ITGA6, ITGB6, ITIH3, KASH5, KAT6A, KAT6B, KBTBD2, KCNC1, KCNC2, KCNJ10, KIAA0319, KIAA1549L, KLHDC3, KLHDC8B, KLHL22, KLHL26, KLRF2, KNG1, LAMP5, LHX5, LIPM, LPIN2, LRBA, LRGUK, LRIT1, LRP6, LRRN2, LTB4R2, MACROD2, MAMDC4, MAST2, MAT2B, MCCC2, MCTP2, MED12, MEGF10, METTL17, MFHAS1, MFN2, MGAT4B, MIDN, MOCS1, MRGPRG, MRRF, MSL3, MTCL1, MUC3A, MXRA5, MYO5C, MYO7A, MYO7B, MYOF, NAT16, NBEAL1, NBPF10, NCOA3, NGLY1, NIBAN3, NIF3L1, NKPD1, NLRP12, NMUR1, NOL4, NOX5, NSDHL, NTRK3, OR10Z1, OR4F6, OR51S1, OSBPL11, OSER1, PAQR6, PCARE, PCDHGA11, PCDHGB6, PCGF6, PCNX1, PDE11A, PDGFA, PGR, PHF14, PHF20, PKDREJ, PLCE1, PLEKHG1, PLEKHG5, PLXNA2, PNOC, PODN, POLE, PPP1R16B, PPP1R3B, PPP3CB, PRDM1, PRPH, PRR12, PRRC2C, PTDSS1, PTGDR2, PTPN14, PYGB, RAPGEF6, RAVER1, RERE, RGMA, RGS9, RHOJ, RIN3, RIPOR3, RNF146, ROM1, RPRD1A, RRH, RXFP4, SALL2, SAMD11, SAP25, SBF1, SCN9A, SEPTIN12, SGIP1, SH3TC2, SH3YL1, SHC4, SIPA1L2, SIRT7, SIX6, SLC12A5, SLC13A2, SLC22A31, SLC25A39, SLC2A10, SLC38A12, SLC3A2, SLC6A9, SLF1, SLITRK4, SMAP2, SMARCA2, SMARCA4, SOCS6, SOX6, SPAG16, SPAG17, SPEG, SPHK1, SPRY4, SRP68, STIP1, STON2, SUMO3, SUN1, SUSD6, SYDE2, SYNM, SYT9, SYTL2, SZT2, TAS1R1, TBC1D8, TBX18, TBX19, TBX5, TCF25, TECTA, TERF2IP, TGIF2LX, THRB, TIAM1, TICRR, TLE3, TLL1, TLN1, TMEM150B, TMEM231, TNFAIP3, TNN, TNNC2, TNRC18, TNS3, TONSL, TOR1AIP1, TOR1AIP2, TOX3, TPD52L1, TRIM42, TRIM8, TRMT1L, TROAP, TSPO2, TSPOAP1, TWIST2, TYK2, U2SURP, UBFD1, UCHL3, UNC80, UQCRFS1, URB2, USP54, VSTM2A, VWA2, VWA5B1, WNK2, WWTR1

Column: 41375_2025_2549_MOESM2_ESM.xlsx-4_FL-Hugo_Symbol
Genes (235): ABCB5, ABCC2, ABL2, ACE2, ACP5, ACSM3, ACTN3, ADCY4, ADCYAP1R1, ADD2, ADGRG4, ADGRV1, AFG1L, AIFM3, ANKRD53, ARHGAP15, ARL9, ASGR1, ASIP, ATCAY, B4GALT6, BCR, BICDL1, BICRA, BMP5, BOD1L1, C4orf50, CAAP1, CACNA1D, CACNG7, CCDC191, CCDC60, CCDC7, CCNE1, CCT8L2, CD177, CDC42BPG, CDK19, CELA3A, CELF3, CFAP46, CFAP74, CLEC20A, CNOT1, COCH, COL4A4, COLQ, CPZ, CSDC2, CSNK1G1, CUL7, CYFIP2, CYP2A13, CYP4F8, DBF4B, DCAF12L2, DDX20, DEPDC5, DNAJB4, DPEP2, DPF3, DSC2, DUOXA2, DVL3, EFL1, EFNA4, ENGASE, EPHX4, EPS8L3, ERBB2, ESR2, EVL, EXOSC10, FBXO5, FCN1, FEM1B, FGFR1, FLRT2, FOXN3, FSCN2, FYRD1, GALNT5, GEMIN2, GNAT1, GPRC5A, GRHL3, GRIN3B, GTF3C5, GUCY2D, HBS1L, HECTD4, HIF3A, HK2, HMGN4, IL12B, IL23A, INF2, INKA2, INSRR, KCNH5, KCNT2, KDM4C, KIAA0319, KIAA1671, KIRREL2, KLC4, KLK12, KLRC3, KRABD3, KRT1, LANCL2, MAGI3, MAP2K7, MATCAP1, MCM10, MCM2, MCMDC2, MCOLN2, MED13L, MRC2, MROH5, MYLIP, MYO15B, MYO18A, MYOM1, NDUFA1, NDUFS5, NFASC, NKTR, NLRP13, NOP2, NPIPB11, NRXN3, NSMAF, NUDT13, PAX5, PBDC1, PCDHA11, PCDHGA4, PDE2A, PHETA1, PHKA1, PIEZO1, PLA2R1, PLEKHA5, POFUT3, PPFIA1, PPFIA2, PPIL1, PPL, PPP6R2, PSD3, PSG9, PTCH2, PTHLH, PTPN14, PTPRH, PTPRU, R3HDM1, RAB11FIP1, RASAL3, RBM23, RCOR1, REXO2, RIC3, RIIAD1, RNF139, RNF152, RNF214, RPS6KA2, RXFP1, SCN2A, SCUBE3, SDCBP2, SEC16A, SEMA4C, SERINC3, SETX, SIX5, SLC12A9, SLC15A3, SLC22A7, SLC32A1, SLC7A3, SMAD9, SNX1, SP1, SPATA2, SPEG, SPIRE2, SPSB1, ST6GALNAC1, STAT2, STEAP1B, STK32C, SULF1, SUSD6, SYNPO, TASOR2, TBC1D10B, TBC1D32, TCHH, TEDC1, TEX46, THBS2, TMC8, TMEM109, TMEM131, TMEM165, TMEM8B, TMPRSS5, TNK1, TPST2, TRAPPC14, TRMT1, TRRAP, TTC21A, TTLL11, UBE2O, UBE2Q2, UBQLN2, UNC13B, UNC80, UNG, USP26, WNK2, WNK3, WNT8A, ZBBX, ZFHX2, ZMAT1, ZNF236, ZNF324B, ZNF469, ZSWIM8

Column: 41375_2025_2549_MOESM2_ESM.xlsx-5_CLL-Hugo_Symbol
Genes (31): ABCC8, ADGRA3, APLP1, ARMC2, BLM, CD164L2, DCAF15, DOCK5, EPHX1, FBLN2, GAREM1, GLT1D1, HERC1, L3MBTL4, MCF2, MPPE1, MT-CO2, MYBPC3, NACC2, NUP210, PPP1R21, PPP4R2, RAN, SCYL2, SI, SIGLEC14, SKOR1, STAMBPL1, TTBK2, ZFP36, ZNF292

Column: 41375_2025_2549_MOESM2_ESM.xlsx-5_T-PLL-Hugo_Symbol
Genes (49): ADAMTSL3, AFAP1L2, AKR1D1, ARHGAP6, ATM, BICRA, BRD7, C6orf118, CEP70, CKMT1B, CLTC, CNTN3, CSMD3, DOT1L, EIF2B4, GPRASP1, HSD17B14, IGLON5, IL32, JAK3, KCNA4, KNCN, MEP1A, MT-ND5, NSDHL, NWD2, OBSL1, OR2AT4, P2RY2, PALD1, PCDH17, PKD1L2, PRPH, PRSS36, PTDSS1, PXDNL, RAB5B, RBMXL3, RNASE4, ROBO2, SCN10A, SLC27A4, SLC5A7, SLCO1B3, ST6GALNAC5, STAT2, TMEM151B, TPP1, ZNF638

Column: 41375_2025_2549_MOESM2_ESM.xlsx-6_ALCL-Hugo_Symbol
Genes (55): ACVRL1, AKAP4, ANKRD11, C4orf50, CLCN4, CLVS2, COL1A1, CORO2B, DCHS1, EIF2AK3, FNDC3B, FUT6, GAPVD1, GPRASP1, GREB1, GRIK5, HECW2, HHLA1, HMCN2, IQCH, IRX1, KIAA1217, LSM14B, MBD1, MMS19, MS4A5, MSC, MXRA5, MYH13, MYH2, NES, NUP210, PADI1, PANK2, PAPOLA, PDK4, PHF21B, PYDC2, RASGRF1, SCN1A, SCN7A, SHROOM4, SNX7, SPATA20, ST18, STARD8, STOM, SUPT6H, TLN2, TPST1, TRIM61, TXNDC5, UBQLN3, UTP3, ZNF292

Column: 41375_2025_2549_MOESM2_ESM.xlsx-6_PCL-Hugo_Symbol
Genes (100): ADAMTS16, ADCY9, ADGRG2, AK9, ANKHD1-EIF4EBP3, ANKMY1, APMAP, ARL2, ASPG, ASTN2, ATOH8, ATP10A, BARHL2, BRD9, BRS3, C7, CANX, CARD9, CARMIL1, CDK8, CENPQ, CFHR4, CIP2A, CREBBP, CSMD2, DDX51, DDX60L, DIS3, DLG3, DRC11, DSG2, EDN2, EPG5, ETNK1, FBN2, FDPS, FGB, GOSR2, GPR65, GRIPAP1, H2BC3, H3-3A, H3-5, HCFC1, HCFC2, HGF, HMGXB3, HYAL4, KCNT1, KIAA0232, KIAA1755, KICS2, LIN54, LRR1, LRRIQ1, MAGT1, MAOA, MEI1, MSN, MT-ND4, MYO7B, NCKAP5, NMNAT2, NUTM1, OR2M5, PCSK5, PHEX, PI4KB, PIGR, PLXNA3, POGZ, PPCS, PRDM5, PRX, PSPH, PTPN14, RARS2, RBMXL3, RC3H1, RECK, RICTOR, RNF31, RREB1, SOX10, TDRD7, TK1, TLL1, TMEM59, TRIM51, UNC13B, USP47, USP7, VSTM4, YIPF2, YY2, ZMAT3, ZNF208, ZNF35, ZNF362, ZNF484
